Paper: PMC10795994
Gene lists read by software from the paper's tables and supplementary files (Rummagene). Names were converted to human gene symbols, whatever the organism studied; row order is not kept.

Column: pgen.1011107.s020.xlsx-Lsd1_2_mRNA_level_in_set1dclr4d-S7_Table_Lsd1_2_mRNA_level_change_in_set1Δ_or_clr4Δ_gene_backgound
Genes (22): C3, DIO2, ARHGEF15, F3, ATP5PF, F2, C2, F5, C9, DIO3, ACKR2, CENPX, F9, UBA7, C6, F8, MAB21L3, F7, C7, C5, PLEKHM1, C4A

Column: pgen.1011107.s021.xlsx-Lsd12_mRNA_under_heat_stress-Unnamed_1
Genes (28): F9, USE1, C6, ATP5PF, PLEKHM1, CENPX, ELSPBP1, F11, C2, DIO2, F8, C3, C5, DIO3, F12, F2, C12orf57, ACKR2, ARHGEF15, UBA7, C7, F5, F10, MAB21L3, C9, F7, C4A, F3
